Source: Rummagene, which extracts columns of genes from supplementary tables. Genes are given as human symbols even where the study used another organism, and not in the table's order.

Genes (6): TNIP1 IL23R HLA-C IL13 IL23A TNFAIP3
Column: v1.xml-Table_1-Unnamed_3

Paper: PMC2683580
